Source: Rummagene, which extracts columns of genes from supplementary tables. Genes are given as human symbols even where the study used another organism, and not in the table's order.

Genes (5): C6, CD4, CD1A, SLC25A5, C7
Column: 12984_2019_Article_585.nxml--Neurological_level_of_injury
Caption: Potential participants were a convenience sample between May 29, 20**1**  Characteristics of participants with spinal cord injuryT3C7C6T6T4T7T9T10T4▲

Paper: PMC6868817
